Paper: PMC12623955
Source: Rummagene, which extracts columns of genes from supplementary tables. Genes are given as human symbols even where the study used another organism, and not in the table's order.

Column: 41420_2025_2831_MOESM3_ESM.docx-0-Gene
Genes (5): ACSL4 FTH1 GAPDH GPX4 HMOX1
